Paper: PMC11861459
Source: Rummagene, which extracts columns of genes from supplementary tables. Genes are given as human symbols even where the study used another organism, and not in the table's order.

Column: 12672_2025_1880_MOESM3_ESM.xlsx-OE_IGF2BP3_vs_NC_NIR_RAS_p0_05-Unnamed_50
Genes (1572): AAMDC, AARS1, AASS, ABCA7, ABCB8, ABCC4, ABCC5, ABCF2-H2BK1, ABHD16A, ABHD18, ABHD5, ABL1, ACACA, ACADVL, ACOT7, ACOT8, ACP2, ACSF3, ACTG1, ACTMAP, ACTR6, ADAM15, ADGRG6, ADK, ADRM1, AFDN, AFG2A, AGAP3, AGAP4, AGTRAP, AHI1, AHNAK, AHR, AIMP1, AK2, AKIRIN1, AKR1A1, AKT1S1, ALDH7A1, ALDOA, ALG2, ALKBH3, AMMECR1L, AMN1, AMPD2, ANAPC10, ANAPC11, ANAPC2, ANKHD1, ANKMY1, ANKRD11, ANKRD13D, ANKRD49, ANKRD54, ANKRD7, ANO9, ANXA11, ANXA2, AP1B1, AP1G2, AP1S2, AP2M1, AP3B1, AP3D1, AP3S1, AP4M1, APBB2, APBB3, APLP1, APOA2, APOC1, APRT, ARF3, ARFGAP2, ARFIP1, ARHGAP25, ARHGAP42, ARHGAP5, ARHGEF1, ARHGEF28, ARID4A, ARID4B, ARIH2, ARL6IP4, ARMC6, ARMCX5, ARMCX5-GPRASP2, ARVCF, ASCC1, ASCC2, ASIC3, ASL, ASXL1, ATE1, ATF7-NPFF, ATG7, ATG9A, ATL2, ATOSB, ATP13A1, ATP1B3, ATP5IF1, ATP5ME, ATP5MF, ATP5MF-PTCD1, ATP5MK, ATP5PF, ATPAF1, ATXN1, ATXN1L, ATXN2, ATXN2L, AURKA, AURKAIP1, AVL9, AZI2, B4GALNT1, B9D1, BABAM1, BACH2, BAIAP2L2, BANP, BBC3, BBX, BCAP29, BCAR1, BCAS3, BCAS4, BCCIP, BCL11A, BCL2L1, BCL2L12, BCL6, BCL7B, BCLAF1, BCS1L, BDNF, BDP1, BID, BIN1, BKGD, BLOC1S6, BLTP3B, BMF, BMP1, BNIP2, BOLA1, BOLA2-SMG1P6, BORCS8-MEF2B, BPTF, BRD1, BRD8, BRD9, BROX, BRPF1, BTBD3, BTF3L4, BTG3, BTN2A1, BUB1, C12orf57, C19orf25, C19orf53, C1orf35, C5, C5orf34, C6orf52, C8orf44-SGK3, CACNA1H, CACNA2D4, CACNB3, CALD1, CALM3, CANX, CARD19, CARD8, CARS2, CASP2, CASP4, CAST, CBX3, CBY1, CC2D2A, CCAR1, CCDC124, CCDC125, CCDC14, CCDC159, CCDC198, CCDC85C, CCDC91, CCNB1IP1, CCNDBP1, CCNJL, CCNK, CCNP, CCSER1, CCT4, CCT8, CD151, CD164, CD47, CDC14B, CDC25B, CDC34, CDCA2, CDCA3, CDH23, CDK11A, CDK16, CDK20, CDK4, CDK5RAP1, CDKN3, CDPF1, CEACAM19, CEBPZOS, CENATAC, CENPK, CENPN, CENPS-CORT, CENPT, CENPU, CENPX, CEP131, CEP164, CEP170, CEP20, CEP57L1, CEP83, CERCAM, CERS4, CFL1, CHCHD5, CHD7, CHD8, CHEK2, CHERP, CHFR, CHMP2B, CHMP3, CHMP5, CHN1, CHPF2, CHTF18, CHURC1, CIAO3, CINP, CIRBP, CISD2, CKLF, CKLF-CMTM1, CLASRP, CLCC1, CLCN6, CLK2, CLN8, CLNS1A, CLPTM1, CLTA, CMAS, CMC2, CNKSR2, CNN2, CNOT10, CNOT7, CNOT8, COA5, COA7, COG1, COL12A1, COL4A5, COMMD4, COMMD9, COMT, COPB1, COPE, COPS2, COPS3, COPS7A, COPZ2, COQ7, COX10, COX5A, CPAP, CPE, CPNE1, CPQ, CPSF4, CPSF7, CPT1B, CREB3L4, CRELD1, CREM, CRKL, CRTC1, CRYZL1, CS, CSE1L, CSNK1A1, CSNK1D, CSNK1E, CSPP1, CSTF3, CSTPP1, CTBP1, CTBS, CTC1, CTNNB1, CTNNBL1, CTNND1, CTSB, CTSE, CUL9, CUX1, CWC15, CXXC1, CYB5R3, CYBC1, CYRIB, DAB2, DALRD3, DAP3, DAZAP2, DBF4, DCAF11, DCAF6, DCAF8, DCPS, DCTN3, DCUN1D5, DDB2, DDX19B, DDX3X, DDX43, DECR1, DEDD2, DHODH, DHTKD1, DIDO1, DLST, DMAC2, DMD, DMKN, DMTN, DNAH11, DNAJB14, DNAJC18, DNAJC19, DNM2, DNMT3B, DOCK5, DONSON, DPCD, DPH3, DPH7, DPM1, DPP7, DPP9, DRAM2, DRG2, DST, DTL, DTX2, DTYMK, DUS1L, DUS3L, DXO, DYNLRB1, E2F6, E4F1, EAF1, EBP, ECHDC2, ECI2, ECT2, EEF1A1, EEF1AKMT2, EEF1B2, EEF1D, EEF1G, EEF2KMT, EFCAB11, EFNA4, EIF2AK3, EIF3C, EIF3K, EIF4G1, EIF4G2, EIF5A, EIF6, ELMOD2, ELOF1, ELP4, EMC9, EML2, ENAH, ENOSF1, ENOX2, ENSA, ENTPD4, ENTR1, ENTREP3, ENY2, EPB41L2, EPM2A, EPN1, EPS8L2, ERCC6, ERMARD, ERN1, ERP27, ERP29, ESPN, ESRP1, ESRRA, ETFRF1, ETV4, EVA1B, EWSR1, EXOC1, EXOC2, EXOSC1, EXOSC3, EXOSC8, EXOSC9, EXTL3, FADS2, FAHD2A, FAM120AOS, FAM131A, FAM133B, FAM168B, FAM184A, FAM193A, FAM222B, FAM3A, FANCB, FANCI, FARP1, FARP2, FASTK, FAXC, FBLIM1, FBN2, FBP1, FBRSL1, FBXL12, FBXO25, FBXO3, FBXW11, FBXW5, FCHO1, FDFT1, FDPS, FDXR, FERRY3, FGFR1, FGFR3, FGG, FHIP2B, FHL2, FILIP1L, FIS1, FKBP14, FKBP2, FKBP7, FKBP8, FLAD1, FLII, FLNA, FLOT1, FLRT3, FN1, FOXA2, FOXJ1, FOXJ3, FPGS, FSIP2, FTSJ1, FUBP1, FUOM, FURIN, FYRD1, G2E3, G6PC3, GAK, GALE, GAPDH, GARS1, GAS2L1, GATA4, GATAD2A, GATD1, GATD3, GBF1, GDA, GEMIN6, GET1, GGT7, GIGYF2, GIT2, GK, GK5, GLB1, GLMP, GLOD4, GMIP, GNB1, GNL3, GOLGB1, GOSR2, GPAT4, GPATCH4, GPER1, GPR137, GPR63, GPRC5B, GPS1, GPX3, GPX4, GRAMD1A, GRIN1, GRIPAP1, GRWD1, GSS, GSTK1, GSTO1, GTF2H2C, GTF3C5, GTF3C6, GTPBP10, GTPBP8, GTSF1, GUSB, GZF1, H2AC6, HADHA, HAUS4, HAX1, HBS1L, HCFC1, HCFC1R1, HCN3, HDAC10, HDAC11, HDHD2, HEATR3, HEG1, HERPUD1, HEXA, HEXD, HGD, HGS, HIF3A, HINT2, HM13, HMGCL, HMGN1, HNMT, HNRNPA1, HNRNPA2B1, HNRNPA3, HNRNPC, HNRNPD, HNRNPDL, HNRNPH1, HNRNPK, HNRNPLL, HNRNPR, HOOK2, HOXC10, HP1BP3, HPS1, HPS5, HR, HRAS, HSD11B1L, HSD17B10, HSD17B2, HSF1, HSPA9, HSPE1-MOB4, HUWE1, HYCC1, HYDIN, ICA1, ICMT, IFRD1, IGF1R, IGF2BP3, IGSF1, IKBKB, IKBKG, ILF3, ILK, IMMP1L, INF2, ING2, ING3, ING4, ING5, INO80E, INPP5J, INSIG1, INSR, INTS11, INTS7, IP6K2, IPO4, IQCB1, IRAK1, IRF2BP2, IRF3, IRS1, ISG20L2, ITFG1, ITGA1, ITGAE, ITGB1BP1, ITGB3BP, ITGB4, ITGB5, ITPA, JADE2, JMJD6, JMJD8, JUP, KANK1, KARS1, KAT14, KAT5, KATNA1, KAZALD1, KBTBD3, KDELR1, KDELR2, KDM3A, KDM4B, KDM6A, KEAP1, KHDC1, KIAA0586, KIF12, KIF13B, KIF22, KIF23, KIF3A, KIFC3, KLC1, KLC3, KLF4, KLHL22, KMT2D, KNOP1, KRABD5, KRT8, KRTCAP2, KTN1, KXD1, KYAT3, LAMA5, LAMP2, LAMTOR4, LARP1, LAS1L, LDAH, LEPROT, LETMD1, LIAS, LIN37, LIN7B, LMBRD1, LMCD1, LMNA, LMNTD2, LMO7, LPP, LRGUK, LRR1, LRRC20, LRRC24, LRRC28, LRRC3, LRRC58, LRRFIP1, LSM2, LSM6, LSR, LTAP1, LTB, LTBP3, LTBP4, LTBR, LYPD6B, LYPLA1, LZIC, MACF1, MACROH2A1, MAEA, MAGOHB, MAN1B1, MANBAL, MAP2K7, MAP3K10, MAP3K6, MAP3K7, MAP3K7CL, MAP4, MAPK9, MAPKAP1, MAPKAPK5, MARVELD2, MAT2B, MATR3, MAX, MBD3, MBD4, MBOAT7, MDH1, MDK, MDM2, MDP1, ME3, MECR, MED14, MED23, MED24, MEF2B, MEIS2, MELTF, MEMO1, METAP1, METTL14, METTL18, METTL22, METTL26, METTL27, METTL4, MFF, MFSD12, MFSD2B, MGAT1, MGAT4B, MGME1, MGST1, MGST2, MIB2, MICA, MICAL2, MICAL3, MICALL2, MICOS10, MITD1, MIX23, MLST8, MMAB, MMS19, MOGAT3, MOSPD2, MPPE1, MPST, MPV17, MRM3, MROH1, MROH8, MRPL17, MRPL19, MRPL20, MRPL37, MRPL43, MRPL51, MRPS11, MRPS25, MRPS27, MRPS28, MRS2, MSH5, MSI2, MTA1, MTBP, MTCH2, MTERF4, MTHFD1, MTHFS, MTMR10, MTRES1, MTRF1, MTX1, MTX2, MUC1, MVD, MXD3, MXRA8, MYC, MYD88, MYEF2, MYL12A, MYL6, MYL6B, MYLIP, N4BP1, NAA16, NAA20, NAA38, NAA60, NAAA, NADK, NAE1, NAGK, NAGLU, NAPA, NAPRT, NBPF9, NCBP2, NCK2, NCKAP5, NCOA7, NDEL1, NDUFA10, NDUFA12, NDUFA13, NDUFAF2, NDUFAF6, NDUFB11, NDUFB3, NDUFB5, NDUFC1, NDUFV1, NEB, NECTIN2, NEDD4L, NEDD8-MDP1, NEK2, NEK9, NELFE, NF2, NFATC3, NFIA, NFRKB, NFU1, NFX1, NGLY1, NHERF2, NINJ1, NKIRAS2, NKTR, NLRX1, NME1, NME1-NME2, NMRAL1, NMT2, NOC2L, NOL8, NOLC1, NOP16, NOP2, NOP56, NOXA1, NPAS2, NPC2, NPIPA8, NPIPB4, NPIPB5, NPL, NPM2, NPNT, NR1H3, NR4A2, NRK, NRSN2, NSD2, NSFL1C, NSL1, NSUN5, NSUN6, NT5C, NT5C2, NT5M, NTAQ1, NTMT1, NUB1, NUDT22, NUDT7, NUMA1, NUP50, NUP62, NUP98, NVL, NXN, NXNL2, OAT, ODF2L, OGA, OGFOD2, OMA1, OPA1, OPN3, OSBPL9, OSMR, OSR2, OTUD5, OXNAD1, P2RX4, PABIR2, PABPC4, PAFAH1B1, PAK4, PAM, PARD3, PARL, PARP6, PASK, PAX6, PAXX, PC, PCBP2, PCDHB2, PCED1A, PCGF3, PCGF5, PCNP, PCNX2, PCNX4, PDCD10, PDCD6, PDE5A, PDGFA, PDGFC, PDHX, PDK1, PDLIM7, PDPR, PDZK1IP1, PELI3, PELO, PEPD, PES1, PEX13, PFDN5, PGAP2, PGRMC2, PHACTR4, PHB2, PHKA2, PHYKPL, PICALM, PICK1, PIEZO1, PIGF, PIGG, PIGP, PIGT, PIGX, PIH1D1, PIN4, PIP5K1C, PIP5KL1, PKD1, PKIB, PKP2, PLD3, PLD5, PLEKHA4, PLEKHA7, PLEKHA8, PLEKHB2, PLEKHH3, PLEKHM1, PLK3, PLK4, PLPP5, PMM2, PMS1, PMS2, POFUT1, POLB, POLD4, POLG, POLR2G, POLR2I, POLR2J3, POLR3C, POLR3H, POMGNT1, POMT1, POMT2, POR, PORCN, POT1, PPCS, PPDPF, PPIA, PPIE, PPIH, PPIL3, PPME1, PPP1CA, PPP1R1C, PPP1R35, PPP1R37, PPP2R3C, PPP6R3, PPRC1, PRC1, PRCC, PRDM16, PRDX5, PREB, PRELID1, PRELID2, PREP, PRIM2, PRKAB1, PRKAG2, PRKRIP1, PRMT2, PROCA1, PRP4K, PRPF39, PRPS1, PRPSAP2, PRR13, PRR5-ARHGAP8, PRRC2B, PRSS16, PRSS23, PSD4, PSMA1, PSMD12, PSME2, PSME3IP1, PSPH, PTBP1, PTDSS2, PTGES3, PTGR2, PTOV1, PTPA, PTPN2, PTPN23, PTPRF, PTPRU, PUS1, PUSL1, PVR, PYCR1, QARS1, QDPR, QPCTL, QPRT, QTRT2, RAB17, RAB28, RAB34, RAB5IF, RABAC1, RABEP1, RABL2B, RAC1, RACK1, RAD23A, RAD51C, RAD9A, RAN, RANBP3, RAPGEF4, RASGEF1B, RBBP4, RBCK1, RBIS, RBM14, RBM14-RBM4, RBM23, RBM39, RBM41, RBM42, RBM6, RBM7, RBPMS, RCOR3, RDM1, REEP4, RELL2, REPS1, RERE, REX1BD, RFC2, RFFL, RFK, RFWD3, RFXANK, RGN, RGS12, RGS5, RHBDD2, RHBDD3, RHBDF2, RHOT2, RHOU, RHPN1, RIC8A, RILPL1, RIT1, RMDN1, RNASEH2B, RND3, RNF13, RNF14, RNF167, RNF31, RNF4, RNF41, RNF8, RNH1, RNPC3, RNPS1, RPAIN, RPL10, RPL15, RPL17, RPL17-C18orf32, RPL18A, RPL22L1, RPL26, RPL26L1, RPL27A, RPL29, RPL31, RPL37, RPL37A, RPL5, RPP38, RPS20, RPS24, RRP8, RSRC1, RSU1, RTL8A, RTN4, RTN4RL2, RUFY3, S100A10, S100A4, S100A6, S100PBP, SAC3D1, SACM1L, SACS, SAE1, SAFB2, SAMD12, SAP30BP, SARAF, SARNP, SAT1, SAT2, SCAMP3, SCAMP4, SCAP, SCFD1, SCHIP1, SCRIB, SCYL1, SDC2, SDCCAG8, SDF2, SDF4, SDHAF2, SDHC, SDR39U1, SEC13, SEC31A, SELENOF, SELENOM, SENP3, SEPTIN2, SEPTIN6, SERGEF, SERHL2, SETD9, SF1, SFI1, SFPQ, SGCB, SGCE, SGK2, SGO1, SH2B1, SH3PXD2B, SH3TC1, SHANK2, SHC2, SHFL, SHMT1, SHMT2, SIGIRR, SIL1, SINHCAF, SIRT7, SKA3, SKP2, SLAIN2, SLC12A8, SLC12A9, SLC16A5, SLC17A9, SLC25A17, SLC25A22, SLC25A23, SLC25A26, SLC25A3, SLC25A43, SLC35A2, SLC35A3, SLC35D4, SLC37A4, SLC38A6, SLC38A9, SLC39A11, SLC39A9, SLC40A1, SLC50A1, SLC5A3, SLC5A6, SLC66A2, SLC68A1, SLC75A1, SLC7A2, SLC7A7, SLC9D1, SLMAP, SLTM, SMAD5, SMARCA4, SMARCE1, SMPD4, SMTN, SMUG1, SNCAIP, SND1, SNRNP70, SNRPA1, SNRPD2, SNRPE, SNRPF, SNU13, SNUPN, SNX12, SNX14, SNX17, SNX19, SNX24, SNX25, SNX3, SNX5, SON, SORBS3, SPAG1, SPAG5, SPATS2L, SPC24, SPECC1, SPG11, SPIDR, SPOP, SPP1, SPTLC1, SREBF1, SREBF2, SRGAP2B, SRGAP2C, SRP9, SRRM1, SRRM2, SRSF3, SRSF4, SRSF7, SSBP2, SSBP4, SSR2, ST3GAL6, ST6GALNAC4, ST7, STAC, STAP2, STARD10, STAT1, STAU1, STK16, STOML1, STRAP, STRN3, STRN4, STT3A, STX16, STXBP2, STYXL1, SUB1, SUGP2, SUMF1, SUMF2, SUN1, SUPT6H, SYNE4, SYNJ2BP, SYNJ2BP-COX16, SYNRG, SYS1, TACC2, TAF1D, TAF6, TAGLN2, TANGO2, TANK, TAPT1, TARDBP, TATDN2, TBC1D15, TBC1D17, TBCE, TCEA2, TCEAL4, TCF25, TCFL5, TCIRG1, TCOF1, TEFM, TELO2, TESK1, TESMIN, TEX30, TFB1M, TFDP2, TGFB2, THBS1, THOC6, TIA1, TIMM9, TJP1, TLCD4, TLE1, TM7SF2, TMA16, TMBIM4, TMBIM6, TMCC1, TMCO4, TMEM106C, TMEM11, TMEM116, TMEM126B, TMEM129, TMEM134, TMEM141, TMEM14B, TMEM161A, TMEM164, TMEM168, TMEM175, TMEM176A, TMEM179B, TMEM182, TMEM183A, TMEM184A, TMEM198, TMEM205, TMEM208, TMEM209, TMEM230, TMEM237, TMEM259, TMEM39A, TMEM45B, TMEM87A, TMEM98, TMEM9B, TMUB1, TMUB2, TNFAIP2, TNFRSF12A, TNIP1, TNK2, TNPO2, TNRC18, TOM1L1, TOP6BL, TP53BP1, TP53I11, TPCN2, TPD52L1, TPD52L2, TPGS2, TPM2, TPM3, TPM4, TPP2, TPTEP2-CSNK1E, TRA2A, TRA2B, TRADD, TRAK1, TRAPPC2L, TRIM16, TRIM26, TRIM37, TRIM5, TRMT10A, TRMT11, TRMT2A, TRMT2B, TRMU, TRNT1, TRPM2, TRPT1, TSC22D1, TSEN54, TSG101, TSGA10, TSLIG1, TSPAN17, TTC23, TTC9C, TTLL3, TUBB2A, TUBB6, TUBD1, TUG1, TVP23C-CDRT4, TWNK, TXNDC12, TXNL4A, TXNRD1, TYW2, U2AF2, UBA1, UBA52, UBALD1, UBAP2L, UBE2D3, UBE2D4, UBE2F, UBE2N, UBE3B, UBL5, UBXN2A, UBXN6, UFD1, UGDH, UGP2, ULK3, UQCC5, UQCR11, UQCRC2, URGCP-MRPS24, UROD, UROS, USB1, USF2, USP10, USP14, USP21, USP32, USP34, USP53, UTP18, UTP4, UTRN, VCF2, VEGFA, VEGFB, VHL, VIRMA, VMA22, VPS13A, VPS28, VPS29, VPS53, VRK2, VSIR, VTI1A, WBP1, WDR20, WDR27, WDR4, WDR45, WDR5, WDR90, WDSUB1, WIPF1, WSB1, WWC1, XPA, XPNPEP1, XPO1, YAF2, YARS1, YBX3, YDJC, YIF1A, YIF1B, YIPF1, YIPF5, YIPF6, YJU2B, YPEL3, YTHDF1, YTHDF2, YWHAE, YWHAZ, YY1AP1, ZBED11, ZBTB38, ZC3HC1, ZCCHC10, ZDHHC13, ZDHHC16, ZDHHC24, ZDHHC3, ZDHHC5, ZFAND2B, ZFAND4, ZFAND6, ZFTRAF1, ZFYVE28, ZGRF1, ZHX3, ZMAT2, ZMYM2, ZMYM3, ZNF124, ZNF19, ZNF211, ZNF226, ZNF235, ZNF266, ZNF268, ZNF276, ZNF283, ZNF30, ZNF32, ZNF33A, ZNF354B, ZNF410, ZNF419, ZNF431, ZNF446, ZNF530, ZNF532, ZNF544, ZNF559, ZNF581, ZNF586, ZNF627, ZNF638, ZNF662, ZNF664, ZNF688, ZNF692, ZNF721, ZNF738, ZNF761, ZNF780A, ZNF79, ZNF841, ZNG1B, ZNG1F, ZNHIT1, ZNRD2, ZSCAN5A, ZSWIM8, ZZZ3
